Source: Rummagene, which extracts columns of genes from supplementary tables. Genes are given as human symbols even where the study used another organism, and not in the table's order.

Genes (9): ATP5PF CD1A CD1C CD1D F2 F3 F5 F7 F8
Column: 41598_2017_Article_4489.nxml--Primer
Caption: designed based on the conserved nucleotide sequences of known mitochondrial sequences in Brachyura (Table **1**)  Primers used in this studyF1R1F2R2F3R3F4R4F5R5F6R6F7R7F8R8

Paper: PMC5482888
